Gene lists read by software from the paper's tables and supplementary files (Rummagene). Names were converted to human gene symbols, whatever the organism studied; row order is not kept.

Genes (20): ALCAM ARHGEF38 C9orf152 DMBT1 DNAAF11 ELAPOR1 ELF3 FAM107B GCNT3 GIPR KAZALD1 KRT7 MUC1 NPTXR NR4A1 PTPRU RTBDN SCNN1A SNCG SRGAP3
Column: 41368_2021_138_MOESM1_ESM.docx-1-Gene_name
Caption: mRNA levels were also associated with more advanced T stages (P = 0.003, Table **S1**)  supplementary materials

Paper: PMC8526567
